Source: Rummagene, which extracts columns of genes from supplementary tables. Genes are given as human symbols even where the study used another organism, and not in the table's order.

Genes (7): BRAF DMD DSP MYH7 PKP2 PRKAG2 TTN
Column: ijms-25-10690.nxml-Table_1-Genotype

Paper: PMC11477044
